Gene lists read by software from the paper's tables and supplementary files (Rummagene). Names were converted to human gene symbols, whatever the organism studied; row order is not kept.

Genes (10): F7, F2, F9, F5, F10, ATP5PF, F12, F3, F11, F8
Column: main.nxml-Table_2-Runs

Paper: PMC12396476
